Gene lists read by software from the paper's tables and supplementary files (Rummagene). Names were converted to human gene symbols, whatever the organism studied; row order is not kept.

Genes (1392): A1CF, AARS1, ABCA10, ABCB1, ABCC2, ABHD17C, ABLIM3, ABTB1, ABTB3, ACADVL, ACE2, ACER3, ACKR4, ACOT2, ACOT4, ACP1, ACSL5, ACTR3, ACTR3C, ACVR1B, ACY1, ADAM19, ADAMTS9, ADAP1, ADGRG6, ADGRL4, ADH1C, ADH6, ADIPOR2, ADPRM, ADRA1B, ADRM1, AEN, AFG3L2, AFP, AFTPH, AGMAT, AGO2, AGPS, AICDA, AK2, AKR1B10, AKR1B15, ALDH1A1, ALDH2, ALPK1, ALS2CL, AMD1, AMMECR1, AMN, ANGPTL1, ANKRD18A, ANKRD18B, ANKRD29, ANKZF1, ANO1, ANP32B, ANPEP, ANXA13, ANXA2R, AP1AR, AP1S1, APBB2, APEH, APOM, ARAP2, AREG, ARF6, ARG2, ARGLU1, ARHGAP10, ARHGAP24, ARHGAP27, ARHGAP42, ARHGDIA, ARHGEF12, ARHGEF16, ARHGEF19, ARHGEF2, ARHGEF35, ARHGEF38, ARHGEF4, ARHGEF5, ARL14, ARL4C, ARL5B, ARRDC3, ARSL, ASAH2B, ASNS, ASTN2, ATAD3A, ATE1, ATF4, ATF6, ATG13, ATG16L1, ATG2B, ATG3, ATOSB, ATP5PB, ATP9A, ATXN1, AUH, AVL9, AXL, AZGP1, B3GALT5, B3GNT5, BABAM2, BAIAP2L1, BAIAP2L2, BAX, BBC3, BBX, BCAR1, BCAR3, BCL10, BCL2L1, BCL7A, BEAN1, BEX2, BHLHA15, BHMT, BICD1, BKGD, BLTP3A, BLZF1, BMP6, BROX, BRPF3, BRWD1, BTBD3, BTF3, BTG1, BUD23, BYSL, BZW1, C11orf68, C12orf75, C17orf67, C1QBP, C1orf116, C1orf210, C3orf52, C6orf132, C6orf141, CA12, CA2, CAB39, CACNA1D, CACNA2D4, CACNG8, CALB2, CAMK2N1, CAMKMT, CAMTA2, CAPN12, CAPN15, CAPN2, CAPRIN2, CAPZA1, CARD14, CARM1, CARMIL1, CARS1, CARS2, CASC3, CAV2, CBLC, CBLL1, CCDC120, CCDC174, CCDC186, CCDC198, CCDC59, CCDC68, CCDC71L, CCDC78, CCDC85B, CCDC91, CCDC93, CCL20, CCNI, CCNJ, CCPG1, CCRL2, CD163L1, CD164, CD22, CD24, CD59, CDA, CDC34, CDC42BPB, CDC42EP3, CDC42SE2, CDCP1, CDH1, CDH16, CDHR2, CDK17, CDK6, CDKL1, CDKN2A, CDKN2B, CDS1, CDYL, CEACAM19, CEBPA, CEBPB, CEBPG, CELF1, CEP120, CEP170B, CEP57, CES2, CFAP20DC, CFDP1, CFLAR, CHCHD3, CHD1, CHD2, CHI3L2, CHMP4C, CIRBP, CLCF1, CLDN2, CLIC1, CLIP1, CLMP, CLOCK, CLPX, CLTRN, CMIP, CMSS1, CMTR2, CNBP, CNOT6L, CNST, COA7, COBL, COG3, COG5, COL17A1, COL18A1, COL6A3, COLEC10, COMTD1, COPS2, CORO1C, CORO2A, CORO2B, COX19, COX7A2L, COXFA4L2, CPEB2, CPEB3, CPPED1, CRB3, CREB5, CRYBG1, CRYBG2, CRYZ, CSDE1, CSNK1G3, CSNK2A1, CTH, CTTN, CUL4A, CWC22, CXCL11, CYB5A, CYFIP2, CYP27A1, CYP2B6, CYP2C18, CYP2C19, CYP2C9, CYP2S1, CYS1, CYTH4, DAB2, DAPP1, DAZAP1, DBN1, DCBLD2, DCP1A, DDAH1, DDI2, DDIT4, DDX21, DDX27, DDX60L, DENND1C, DENND2D, DENND3, DENND4C, DESI1, DFFA, DGKA, DGKD, DGKE, DHX34, DIAPH1, DIAPH2, DIP2B, DIRAS2, DMGDH, DNAAF5, DNAH14, DNAJA3, DNAJB9, DNAJC12, DNAJC15, DNAJC7, DNM1, DNMBP, DOCK6, DOT1L, DPEP1, DPH3, DPP4, DPP9, DRAP1, DSP, DTD1, DUS1L, DUSP1, DUSP10, DUSP12, DUSP5, DUSP6, DVL1, DYNC1LI1, E2F3, EAF1, ECI1, ECPAS, EEF1B2, EEF2, EFL1, EFNB2, EFTUD2, EGFR, EGR1, EHBP1, EIF2B2, EIF2S2, EIF2S3, EIF3D, EIF3G, EIF3J, EIF3K, EIF4B, EIF4E3, EIF4EBP1, EIF6, ELFN2, ELOVL7, EN2, ENOSF1, ENTPD5, ENTR1, EPB41L2, EPB41L4B, EPB41L5, EPCAM, EPHA2, EPN1, EPRS1, EPS15, EPS8L1, EPS8L3, EPSTI1, ERBB3, ERBIN, ERCC1, EREG, ERN1, ERRFI1, ESR1, ESRP1, ESRP2, ESRRA, ETF1, ETS2, EVPL, EXOSC10, EXOSC5, EXOSC8, EXPH5, EZR, F12, F3, FA2H, FAAH, FAAH2, FABP1, FABP3, FAH, FAM107B, FAM110C, FAM117B, FAM120A, FAM135A, FAM241A, FAM3C, FBLIM1, FBXL20, FBXO25, FBXO28, FBXO31, FCGRT, FCHO2, FDX1, FEM1B, FEM1C, FERMT1, FGD4, FGD6, FGF2, FGFR3, FGFR4, FHIP1B, FHL2, FHOD3, FLII, FLNB, FLOT1, FMNL2, FNBP4, FNDC4, FOS, FOSL1, FOXK2, FOXL1, FOXO1, FOXO3, FOXP1, FRAS1, FSCN1, FSD1L, FTSJ1, FUNDC2, FUT4, G0S2, GAREM1, GART, GATAD2A, GBE1, GBP2, GBP3, GCAT, GCC2, GCKR, GCNA, GCOM1, GCSAM, GDI2, GFPT1, GGT1, GGTLC3, GJB1, GJB2, GJB3, GJB4, GK, GLIS3, GLRX, GLRX3, GLUD1, GMDS, GNA13, GNG2, GNG4, GNL3, GOLGA7B, GOLT1A, GOSR1, GOSR2, GOT1, GPCPD1, GPD1, GPR160, GPR35, GPT2, GPX2, GRAMD1C, GRB10, GRB7, GREB1L, GREP1, GRPEL1, GRPEL2, GSAP, GSKIP, GSPT1, GSPT2, GTF2H1, GTPBP1, GTPBP10, GTPBP2, GUCA1B, GUCD1, GUF1, GULP1, H1-0, HAS3, HAVCR1, HAX1, HBEGF, HDHD3, HDIP1, HEBP2, HECA, HEPH, HHLA2, HINT1, HIP1R, HIRA, HIVEP1, HK2, HKDC1, HLCS, HLF, HMGA1, HMOX2, HNF1A, HNF4A, HNRNPA1, HNRNPA3, HNRNPF, HOMER1, HOOK2, HOXB9, HS3ST1, HSD17B2, HSDL2, HSPA12A, HSPA9, HSPBAP1, HSPD1, HYCC2, IARS1, IBTK, IER2, IFRD1, IFRD2, IGF2BP2, IGF2BP3, IGFBP1, IGSF3, IL1A, IL1B, IL22RA1, IL32, IL36G, IL37, IL4R, IMP4, INO80, INO80C, INPP1, INTS11, IRAK1, IRF5, IRF6, IRS2, ISG20, ITCH, ITGA2, ITGA3, ITGA5, ITGB4, ITGB6, ITPKA, ITPR3, ITPRID2, JAG1, JMY, JOSD1, JPT2, JUNB, KALRN, KCMF1, KCNE3, KCNG1, KCP, KDM1B, KDM6B, KDM7A, KIF12, KIF13B, KIF21B, KIF2A, KIRREL1, KLF3, KLF5, KLF7, KLF9, KLHL4, KPNA7, LAD1, LAMA3, LAMA4, LAMB1, LAMB3, LAMC2, LAMP3, LARP1B, LCOR, LEF1, LGALS2, LGALS3, LGALS4, LIG4, LIMS1, LIN7C, LMNA, LMO7, LONP1, LONRF1, LONRF2, LONRF3, LPGAT1, LRCH1, LRIF1, LRIG1, LRPPRC, LRRC75A, LRRC75B, LRRC8B, LRRFIP1, LRRFIP2, LSM8, LSR, LYPLA1, LZIC, MADD, MAFG, MAK16, MALRD1, MAMLD1, MAP2K6, MAP3K10, MAP3K2, MAP3K20, MAP3K21, MAP3K5, MAP4K4, MAP7, MAPK1IP1L, MAPK3, MARCHF9, MARVELD3, MBNL2, MBNL3, MCC, MCL1, MCTP1, MCU, MDFI, MDM4, ME1, MEAK7, MED13, MED13L, MED8, MFAP3L, MFN2, MGST1, MIA2, MICAL1, MICAL2, MIDN, MINDY2, MINK1, MISP, MKKS, MKLN1, MLH3, MLKL, MLLT10, MLLT3, MLX, MMAA, MMP1, MNMIP1, MNT, MNX1, MOCOS, MOGAT3, MORC2, MORC4, MOSMO, MPST, MPZL2, MPZL3, MREG, MRGBP, MROH6, MRPL10, MRPL15, MRPL30, MRPS10, MRPS16, MRPS18A, MRPS2, MRPS30, MRPS35, MRRF, MST1R, MT-ND4, MTA1, MTHFD1L, MTHFD2, MTIF2, MTMR11, MTO1, MUC17, MUS81, MXD1, MYC, MYH15, MYLK4, MYO18A, MYO1E, MYO5B, MYO6, MYO7B, MYO9A, MYOM3, MYRFL, MYSM1, N4BP3, NAA30, NAMPT, NAP1L1, NAPRT, NARS1, NAT10, NAT16, NAV2, NBR1, NCOR1, NDRG1, NDUFAF2, NDUFAF4, NDUFS1, NEB, NECTIN1, NECTIN3, NEDD4, NELFE, NFE2L3, NFXL1, NGEF, NHS, NHSL1, NIBAN1, NIFK, NIP7, NIPAL4, NLN, NMNAT2, NNMT, NOA1, NOB1, NOC2L, NOL7, NOP14, NOP53, NOSTRIN, NPM1, NPSR1, NQO2, NR1D2, NR1H4, NR1I2, NR5A2, NRARP, NRP2, NSUN2, NSUN5, NT5C, NT5C3A, NT5E, NTSR1, NUP160, NUP58, NUP62CL, NUP88, NWD2, OCLN, OFD1, OGT, OLA1, ONECUT3, OSBPL2, OSBPL5, OSGIN2, OVGP1, OXCT1, P2RX4, P2RY2, PABPC1L, PACSIN2, PACSIN3, PADI1, PAFAH1B2, PAK1, PALM2AKAP2, PAPOLA, PAPPA, PAQR5, PAQR9, PARD3, PARD6B, PATJ, PAWR, PAX8, PCCA, PCF11, PCGF5, PCK2, PCSK5, PCSK9, PDCD6, PDE12, PDE4D, PDE9A, PDK1, PDLIM7, PDS5A, PDZD8, PDZK1, PEAR1, PECR, PELI2, PES1, PEX16, PEX26, PFDN1, PFDN2, PFKFB3, PFKP, PGCKA1, PGLS, PGPEP1, PHACTR3, PHB2, PHC2, PHETA1, PHF5A, PHKA1, PHLDA1, PHLDA2, PHLDB2, PI4K2B, PICALM, PIERCE2, PIK3AP1, PIP4K2C, PITPNC1, PITPNM1, PIWIL4, PKHD1, PKIB, PKLR, PKN1, PKP3, PLA2G4F, PLAAT3, PLAU, PLCB3, PLCD3, PLCXD1, PLEK2, PLEKHA1, PLEKHG5, PLEKHG6, PLEKHH1, PLEKHH2, PLEKHN1, PLIN2, PLIN3, PLK3, PLOD3, PLXNA2, PMAIP1, PMM1, PNO1, PNP, PNPLA1, POGK, POLR1D, POLR3E, PON3, PPFIA1, PPM1A, PPP1R13L, PPP1R14C, PPP1R15A, PPP1R15B, PPP1R26, PPP1R35, PPP2R5C, PPP3CA, PPP4R1, PPP4R3B, PPP6R1, PRDM4, PRDX6, PRELID3B, PRKAA1, PRKAA2, PRKAB2, PRKAG2, PRKAR1B, PRKAR2A, PRKCE, PRNP, PRODH2, PROSER2, PROX1, PRSS12, PSAT1, PSD4, PSMC3, PSMC4, PSPH, PTAR1, PTBP3, PTGFRN, PTK6, PTP4A2, PTPN2, PTPN3, PTPN4, PTPRH, PTPRM, PUM2, PUM3, PURB, PUS1, PVR, PXN, PYGB, PYROXD1, QKI, QNG1, R3HDM2, R3HDM4, RAB10, RAB15, RAB38, RAB3GAP1, RAB3GAP2, RAB3IP, RABGGTB, RAD23A, RAD23B, RALA, RALB, RALGPS2, RAP1GAP, RAP2C, RAPH1, RASA3, RASEF, RASGEF1A, RASSF9, RBCK1, RBM19, RBM24, RBM41, RBM47, RDH10, RDH12, RDX, RELL1, RELN, RFFL, RGP1, RGS14, RHBDD1, RHOBTB1, RHOD, RHOF, RHPN2, RICTOR, RIMKLB, RIMOC1, RIN3, RIOK1, RIOX1, RIPK2, RNF144A, RNF19A, RNF19B, RNF2, RNF44, RNMT, RPE65, RPF2, RPL10A, RPL11, RPL12, RPL13A, RPL14, RPL15, RPL18A, RPL22, RPL28, RPL3, RPL35, RPL36, RPL37, RPL4, RPL5, RPL7A, RPLP1, RPRD1A, RPS16, RPS2, RPS6, RPS6KA3, RPS6KA5, RPUSD4, RREB1, RRP12, RRP9, RSL1D1, RSL24D1, RTCA, RTL8A, RUFY3, S100A11, S100A14, S100A16, SACK1B, SACK1G, SACK1H, SAMD10, SAMD5, SAT1, SATB1, SATB2, SBDS, SBNO2, SCIN, SCML1, SCOC, SCYL2, SDC1, SDCBP2, SDE2, SDHA, SDHB, SDR42E1, SEC14L1, SEC63, SEL1L, SELENOI, SENP6, SEPHS2, SEPSECS, SERPINA1, SERPINA6, SERPINB5, SERPINB8, SERPINE1, SESN2, SFN, SGPL1, SGPP1, SGPP2, SH2B3, SH2D3A, SH3KBP1, SH3RF1, SH3TC2, SH3YL1, SHLD2, SHMT2, SIAH1, SIPA1L2, SIRPA, SIRPB1, SIRT6, SIRT7, SLAIN2, SLC12A7, SLC15A1, SLC16A4, SLC16A5, SLC17A1, SLC17A4, SLC1A1, SLC1A5, SLC22A23, SLC22A3, SLC22A4, SLC22A5, SLC25A15, SLC25A24, SLC25A25, SLC25A39, SLC25A45, SLC25A5, SLC27A2, SLC27A4, SLC35A1, SLC35F2, SLC35F5, SLC37A2, SLC38A1, SLC38A2, SLC39A5, SLC3A2, SLC43A1, SLC44A4, SLC47A1, SLC4A3, SLC67A1, SLC6A19, SLC7A1, SLC7A11, SLC7A5, SLC7A9, SLFN5, SLK, SLMAP, SMARCA4, SMC3, SMIM10L2A, SMIM13, SMOX, SMPDL3A, SMTN, SMURF2, SMYD2, SNAI2, SND1, SNORC, SNRK, SNX5, SNX9, SOCS2, SOCS3, SOX6, SPAG9, SPATA31H1, SPECC1, SPINK1, SPRY4, SPRYD7, SPTBN1, SQOR, SRC, SRD5A1, SRP72, ST3GAL1, ST3GAL6, STAG2, STAM, STARD4, STARD8, STEAP3, STK11, STK17A, STK26, STK39, STK40, STN1, STON2, STRIP2, STRN, STX1A, STX7, STXBP2, SUCO, SULT1A1, SULT1A2, SURF2, SURF6, SVIP, SYK, SYNE1, SYNE3, SYT13, TARS1, TASOR2, TATDN1, TATDN3, TBC1D12, TBC1D15, TBC1D8, TBX15, TBXAS1, TCEA1, TCEAL1, TCN1, TEP1, TES, TESC, TEX10, TFAP2A, TFCP2L1, TGFA, TGM2, THAP4, THBS1, THBS2, THG1L, THOC5, THSD1, TICAM1, TIMM23B, TIMM44, TIMM50, TIMM9, TINAG, TIPRL, TJAP1, TJP2, TLDC2, TLR6, TM4SF4, TMC7, TMEM144, TMEM154, TMEM164, TMEM169, TMEM170A, TMEM238, TMEM268, TMEM41B, TMEM51, TMEM65, TMIGD1, TMSB10, TNFRSF12A, TNFRSF14, TNFRSF25, TNFSF8, TNPO1, TNS4, TOM1L1, TOP1, TOP1MT, TOR4A, TOX3, TPMT, TPST2, TPT1, TRAK2, TRAPPC4, TRERF1, TRIB1, TRIB3, TRIM15, TRIM25, TRIM26, TRIM27, TRIM44, TRIM56, TRIM8, TRIOBP, TRMT11, TRMT6, TSEN15, TSPAN33, TTC22, TTC39A, TTC39B, TUBAL3, TUBE1, TUFM, TUG1, TWNK, UBA2, UBA6, UBALD2, UBASH3B, UBE2E2, UBE2G2, UBE2I, UBE2R2, UBE3A, UBR2, UBXN1, UCKL1, UFM1, UGDH, UGT2A3, UGT2B7, UGT8, UHRF2, ULBP1, UNC13D, UNC5A, UNC5CL, UPP1, URGCP, USF2, USF3, USP3, USP36, USP53, UTP11, UTP15, UTP25, UTP4, UTP6, UTRN, VAPA, VASP, VAV2, VAV3, VDAC1, VEGFA, VEZT, VGF, VNN1, VPS36, WASF2, WASHC4, WASL, WDR18, WDR43, WDR45B, WDR74, WFDC2, WIPF2, WNT7B, XBP1, XIAP, XK, XPO6, XPOT, YAF2, YARS1, YBX1, YBX3, YIPF4, ZBED3, ZBTB7A, ZC3H12C, ZC3H15, ZC3H8, ZCCHC8, ZDHHC23, ZDHHC9, ZFAND1, ZFAND2A, ZFAND2B, ZFAND5, ZFAND6, ZFP57, ZFPM2, ZFR, ZHX2, ZIC2, ZMYND11, ZMYND8, ZNF121, ZNF143, ZNF165, ZNF197, ZNF274, ZNF277, ZNF281, ZNF283, ZNF33B, ZNF341, ZNF354C, ZNF449, ZNF468, ZNF562, ZNF598, ZNF600, ZNF618, ZNF641, ZNF664, ZNF75D, ZNF770, ZNF800, ZNHIT6, ZPLD1, ZPR1
Column: 42003_2026_10685_MOESM4_ESM.xlsx-Common_BETi_rescued-Rescued_up

Genes (1438): ABCA6, ABCA7, ABCB9, ABCC5, ABHD12, ABHD15, ABHD6, ACACB, ACAD10, ACAD8, ACADS, ACADSB, ACBD7, ACOT11, ACSF2, ACTL6A, ACTR1B, ACTR8, ADAM15, ADAM28, ADAM9, ADAMTS14, ADAMTS15, ADAMTS7, ADARB1, ADCY9, ADD1, ADD3, ADGRA2, ADGRB2, ADGRF5, ADGRL1, ADISSP, ADRA1D, ADRA2C, AFAP1, AGFG2, AGO1, AGR2, AHDC1, AHI1, AK4, AKAP13, ALDH3A1, ALDH3B1, ALDH5A1, ALDH7A1, ALDOC, ALG1, ALG3, ALPG, ALPP, AMIGO1, AMOTL2, AMPD2, ANAPC5, ANG, ANK3, ANKFY1, ANKMY2, ANKRD13A, ANKRD36, ANKRD36B, ANKRD36C, ANKRD50, ANKRD9, ANXA2, AOAH, AOPEP, AP2M1, APAF1, APC, APEX2, APLP1, APP, ARAP3, ARC, ARF3, ARHGAP18, ARHGAP23, ARHGAP31, ARHGAP39, ARHGEF17, ARHGEF28, ARHGEF9, ARID4B, ARID5B, ARL15, ARL3, ARLN, ARMC8, ARMC9, ARNT, ARRB1, ARRDC2, ARSB, ASAH1, ASAP1, ASAP3, ASB8, ASB9, ASH2L, ASIC1, ASTE1, ASXL1, ATOX1, ATP10D, ATP11C, ATP13A2, ATP2B4, ATP2C1, ATP6V0E1, ATP6V0E2, ATP8B1, ATP8B3, ATR, ATXN10, AVPI1, AXIN2, B2M, B3GLCT, B4GALT7, B4GAT1, B9D2, BACE1, BCAS1, BCKDHB, BCL9L, BCO2, BDNF, BEX3, BLTP2, BMF, BMP4, BMP7, BMPR1A, BMPR2, BNIP3L, BRD3OS, BRF2, BRI3BP, BRMS1L, BST2, BTG2, BTN2A1, BTN3A1, BTN3A2, BTN3A3, C1GALT1, C1GALT1C1, C1QTNF6, C1orf115, C1orf216, C2CD3, C2CD4A, C2orf92, C5orf15, C8orf58, CA11, CA13, CABIN1, CABLES1, CABYR, CACNA1G, CACNB1, CACNB3, CADM4, CALCR, CALHM2, CALR, CALU, CAMK2G, CAMK2N2, CAMSAP2, CAPZB, CARD6, CARHSP1, CARNS1, CASK, CASP10, CASP2, CASP6, CASP7, CASTOR2, CAV1, CBLB, CBX6, CCAR2, CCDC126, CCDC134, CCDC159, CCDC25, CCDC34, CCDC74A, CCDC80, CCN2, CCN5, CCND3, CCNE2, CCNG2, CCP110, CD151, CD37, CD81, CD99, CD99L2, CDH24, CDIPT, CDK18, CDK2AP1, CDK5, CDKL2, CDKN2C, CDON, CDR2, CDS2, CELSR2, CELSR3, CEMIP2, CENPN, CENPX, CEP112, CEP162, CEP19, CEP85L, CEP89, CERCAM, CERK, CETN2, CFAP418, CFH, CFL2, CHAF1B, CHCHD7, CHD6, CHD8, CHMP7, CHPF2, CHPT1, CHRNA5, CHST12, CHST14, CHST7, CHSY3, CITED2, CKAP4, CLCN2, CLCN4, CLDN1, CMC2, CMTM6, CNNM1, CNNM2, CNNM3, CNP, CNPY4, CNTNAP1, CNTNAP3, COBLL1, COL13A1, COL16A1, COL5A2, COLGALT1, COMMD4, COPA, COPB2, COPG1, COPS7A, COPZ2, COQ2, COQ7, CORO6, CPED1, CPLANE1, CPNE2, CPNE3, CRABP2, CREB3L1, CRIM1, CRIP2, CRPPA, CRTAP, CSF1, CSPG4, CTSB, CTSF, CTSH, CTXN1, CXADR, CYB561A3, CYB561D1, CYB5R1, CYBRD1, CYP27C1, CYP2U1, CYTH3, DAB2IP, DAG1, DAGLA, DAP, DAPK3, DBP, DBR1, DCAF6, DCBLD1, DCLRE1A, DCUN1D3, DDX11, DDX23, DEGS1, DENND10, DENND11, DENND2B, DENND5A, DEPP1, DGAT2, DGCR2, DGLUCY, DHFR2, DHX9, DIPK1A, DIPK2A, DIXDC1, DLGAP1, DLX1, DMXL2, DNAH3, DNAJB1, DNAJC18, DNASE2, DOK7, DPCD, DPP3, DPYD, DPYSL2, DRAM1, DRC10, DRC9, DROSHA, DSC3, DSTYK, DTX2, DTX4, DUOX2, DUSP19, DYNC2I2, DYRK1B, DYRK3, ECE1, EEF1AKMT1, EEIG2, EFHD2, EFNA4, EFNA5, EFR3B, EGLN1, EHD2, EHHADH, EI24, EIF2AK1, EIF2AK3, EIF2B5, ELF3, ELL2, ELP6, EMB, EML1, EMP2, EMP3, ENC1, ENDOD1, ENG, ENPP4, ENTPD4, ENTREP3, EPB41L4A, EPDR1, EPHB4, EPHX2, ERBB2, ERCC3, ERLIN1, ERN2, EVA1C, EXT1, F10, F2R, FAABTP, FABP5, FADS1, FAM111A, FAM114A1, FAM120C, FAM13A, FAM161A, FAM168A, FAM171A2, FAM227A, FAM234A, FAM234B, FARP2, FAXDC2, FBP1, FBXL2, FBXO2, FBXO32, FBXO34, FBXO44, FBXO9, FCHSD1, FDFT1, FFAR4, FGF18, FHIP2B, FILIP1L, FITM2, FIZ1, FKBP14, FLOT2, FLYWCH2, FMN1, FNDC3B, FOXA1, FOXC1, FOXJ2, FOXO6, FOXQ1, FOXRED2, FRMD4B, FRMPD1, FUCA1, FUT2, FZD4, FZD6, GAA, GADD45B, GALK1, GALM, GALNS, GALNT10, GALNT11, GALNT12, GALNT2, GALNT5, GALNT7, GAS2L1, GAS2L2, GATA2, GATA6, GBF1, GBP4, GDAP1, GDF11, GDPD5, GFOD1, GFUS, GGCX, GINM1, GIPC1, GIPR, GIT2, GJA3, GK5, GLCCI1, GLI2, GLP2R, GM2A, GMCL1, GMPS, GNAI1, GNAI2, GNAZ, GNB5, GNE, GNG11, GNPTAB, GOLM1, GPAA1, GPAT4, GPATCH11, GPD1L, GPER1, GPR137, GPR137B, GPR153, GPR158, GPR161, GPR173, GPR180, GPRC5C, GPX8, GRAMD1A, GSN, GSTA4, GSTM4, GSTZ1, GTF2E1, GTF2I, GVQW3, GYS1, HADHB, HAS2, HCAR1, HCFC1R1, HCFC2, HDAC1, HDAC7, HEG1, HFE, HGSNAT, HHAT, HHEX, HIP1, HK1, HLTF, HMCES, HMG20A, HMG20B, HMGN2, HOXA10, HOXA13, HOXA2, HOXA9, HOXB2, HOXB3, HOXB4, HOXB8, HOXC12, HPS3, HPSE, HR, HS6ST1, HSD17B4, HSP90AA1, HSPA2, HSPB1, HSPH1, HTRA1, HYAL2, HYKK, IER5, IFI27L1, IFI44, IFI44L, IFI6, IFIT1, IFIT2, IFIT3, IFIT5, IFITM1, IFITM2, IFNAR1, IFNGR1, IFT122, IFT25, IFT46, IFT80, IKBIP, IKBKB, IKBKE, IKZF2, IL18, IL27RA, IMPA1, INPP4B, INPP5B, INPP5F, INTS3, INTU, IP6K2, IPO9, IQCN, IQGAP2, IQSEC2, IRS1, IRX5, ITFG1, ITGA10, ITGA7, ITGAV, ITGB8, ITM2C, ITPR2, ITSN1, JADE2, JAG2, JAZF1, JKAMP, JMJD8, JRK, KANK2, KANTR, KAT14, KATNAL1, KAZALD1, KCNH3, KCNK1, KCNQ3, KCTD10, KCTD6, KCTD7, KDELR1, KDELR2, KDELR3, KDM1A, KIAA0513, KIAA1549, KIF3C, KIF7, KIRREL3, KLHDC8B, KLHL22, KLHL25, KLK10, KRT16, KTN1, LAGE3, LAMA2, LAMB2, LAMP2, LAMTOR4, LANCL1, LAP3, LAPTM4A, LAPTM4B, LBH, LDAF1, LDB1, LDHD, LDLRAD4, LEPROTL1, LFNG, LGALS8, LGALS9, LGI3, LGMN, LGR4, LGR5, LGR6, LIMK2, LIPA, LITAF, LLGL1, LMAN2L, LMBR1, LMF1, LMF2, LMLN, LMO4, LNPEP, LOXL4, LPCAT1, LPCAT3, LPCAT4, LRP1, LRP4, LRP5, LRP6, LRRC20, LRRC3, LRRC49, LTBP1, LTBP2, LUM, LXN, LY6E, LYN, LYNX1, LYPD6, MAGED1, MAGED2, MAGEF1, MAGT1, MAML2, MAMSTR, MAN1A1, MAN1C1, MAN2B1, MANBA, MANEAL, MANSC1, MAOA, MAP1A, MAP3K12, MAP3K13, MAP3K3, MAP3K6, MAP3K8, MAP7D1, MAPK11, MAPK12, MAPK7, MAPK8IP2, MAPRE2, MARCHF2, MARVELD1, MATCAP1, MATN3, MBTPS2, MCCC1, MCUB, MDFIC, MDH1, MED14, MEF2C, MEGF8, MEIS1, MEIS2, MELTF, MEN1, MESD, METRN, METTL25, METTL6, MFAP3, MFN1, MFSD1, MFSD11, MFSD12, MGAM2, MICAL3, MISP3, MLEC, MLF1, MLXIP, MMP11, MMP28, MOSPD3, MPHOSPH9, MPPE1, MPZL1, MRAP2, MRPS6, MS4A8, MSH2, MSH6, MSLN, MSN, MSRB3, MTERF2, MTMR9, MTUS1, MUC13, MX1, MXD4, MXRA7, MYADM, MYL6, MYLK, MYO1C, NAA40, NAAA, NAGK, NAGLU, NAGPA, NANOS1, NAT14, NAV1, NBDY, NBPF26, NCAM1, NCAPD3, NCBP2, NCEH1, NCK1, NCK2, NCMAP, NCOA1, NCOA2, NCOA7, NCS1, NDRG3, NDST1, NDUFB2, NECTIN2, NEDD8, NEK11, NEK7, NENF, NEO1, NET1, NEURL1B, NFAT5, NFATC1, NFIB, NFIC, NFIX, NFKB1, NFRKB, NHERF1, NIN, NIPSNAP2, NKD1, NLGN2, NME3, NMT2, NOD1, NOTCH2, NPNT, NPTXR, NR2F1, NSD3, NTAN1, NTN4, NUAK1, NUAK2, NUCB2, NUDT16, NWD1, NXPE3, NYNRIN, OAS1, OAS2, OAS3, OASL, OAT, OAZ2, OLFML2A, OPHN1, OPN3, ORAI2, ORMDL3, OSBPL10, OSBPL1A, OTULINL, OTX1, P3H1, P3H2, P3H4, P4HA1, PACS1, PAFAH2, PALLD, PAM, PAPSS1, PAQR7, PARP1, PARP10, PARP14, PARP8, PARP9, PARVA, PBX1, PBX3, PBXIP1, PCDH7, PCDHB10, PCDHB11, PCDHB9, PCDHGB2, PCDHGC3, PCNX1, PCNX3, PCSK6, PCYOX1, PCYOX1L, PDCD4, PDCL, PDCL3, PDE4DIP, PDE6D, PDE7A, PDHA1, PDK3, PDK4, PDLIM5, PEAK1, PEBP1, PEG10, PELI3, PEX11A, PEX2, PFKFB4, PFKM, PGAM1, PGF, PGM3, PGRMC2, PHACTR2, PHF20, PHKG2, PHLDB1, PHLPP2, PHTF1, PHTF2, PI3, PIAS2, PIAS3, PIGQ, PIGV, PIGZ, PIK3CB, PIK3IP1, PIK3R1, PIK3R3, PIK3R4, PIM2, PIP5K1C, PKD2, PKP2, PLA2G15, PLAAT4, PLAGL2, PLAT, PLBD1, PLCD1, PLCE1, PLCG1, PLCG2, PLD1, PLEKHA2, PLEKHA8, PLEKHO1, PLIN4, PLK2, PLLP, PLPP1, PLPP5, PLPPR2, PLTP, PLXND1, PNMA2, PNPLA3, PNPLA6, POFUT1, POFUT2, POFUT3, POGLUT2, POLA1, POLR2A, POLR2H, POLR2L, POMGNT2, POMK, POMT1, POU2F3, PPFIA4, PPM1F, PPM1L, PPME1, PPP1CA, PPP1R13B, PPP1R9B, PPP2R3A, PPP2R5D, PPT1, PRDX4, PRKACA, PRKCI, PRKRA, PROS1, PRRX2, PSCA, PSMB4, PSMB8, PSMB9, PTCH1, PTDSS1, PTGES, PTMA, PTMS, PTPRA, PTPRF, PTPRK, PTPRR, PTPRS, PUDP, PWWP2A, PXMP4, PYCARD, PYROXD2, R3HCC1, RAB11FIP1, RAB11FIP3, RAB26, RAB27B, RAB30, RAB3D, RAB7B, RABAC1, RABGAP1L, RABL3, RAD9A, RAI1, RALGAPA2, RAMP1, RARG, RARRES1, RARRES2, RARS1, RASL11A, RASSF4, RAVER2, RBBP7, RBM23, RBM4B, RBMS1, RCBTB2, RCN2, REL, RELCH, RETREG3, RFLNA, RFX5, RFX7, RGCC, RGS10, RGS4, RHBDL2, RHOBTB2, RHOU, RHPN1, RIBC1, RIC8B, RILPL2, RIPK4, RITA1, RMDN2, RNASEL, RNF122, RNF130, RNF170, RNF26, RNF34, RNFT2, ROGDI, RPA1, RRBP1, RSBN1L, RSPH1, RTF1, RTF2, RTL8B, RUSC1, S100A4, S1PR5, SAC3D1, SAMD14, SAMD9, SAMD9L, SAMTOR, SANBR, SAP30, SAR1A, SARAF, SARDH, SAXO6, SCAP, SCCPDH, SCPEP1, SCRN1, SDC3, SDCBP, SDF2, SEC13, SEC14L4, SEC22C, SEC24D, SEC31A, SEC62, SELENBP1, SELENOM, SELENON, SELENOT, SELENOW, SELL, SELPLG, SEMA3A, SEMA3F, SEMA4C, SEMA4F, SEMA6C, SEMG1, SEPTIN1, SEPTIN3, SEPTIN6, SEPTIN8, SERF2, SERINC5, SERPINH1, SERTAD4, SFXN5, SGCB, SGCE, SH3BGRL, SH3PXD2B, SHISA4, SHROOM1, SHROOM2, SIDT2, SIMC1, SIPA1, SIPA1L1, SIPA1L3, SIX2, SKIDA1, SLC11A2, SLC12A2, SLC12A9, SLC16A13, SLC17A5, SLC25A12, SLC25A27, SLC25A35, SLC26A2, SLC27A3, SLC2A13, SLC35A2, SLC35B2, SLC35B4, SLC35E3, SLC35G1, SLC35G2, SLC37A1, SLC38A11, SLC38A12, SLC39A6, SLC39A7, SLC39A9, SLC40A1, SLC44A2, SLC48A1, SLC49A3, SLC4A11, SLC5A3, SLC61A1, SLC66A3, SLC7A6, SLC9A6, SLC9A7, SLFN12, SLPI, SMAD6, SMARCD3, SMIM3, SMIM5, SMO, SMYD4, SNAP47, SNN, SNRNP25, SNTA1, SNTB2, SNX1, SNX12, SNX2, SNX21, SNX29, SNX33, SOD1, SOD3, SORBS3, SOSTDC1, SP110, SPAAR, SPACA6, SPARC, SPATA6, SPATS2, SPIDR, SPPL3, SPR, SPRY1, SPTLC2, SQLE, SRCIN1, SRGAP1, SRGAP2, SRGAP3, SRPRB, SRPX, SRSF9, SSBP2, SSBP3, SSH2, SSR3, ST3GAL2, ST3GAL4, ST3GAL5, ST6GALNAC1, STAG3, STARD9, STAT1, STAU2, STIM1, STIM2, STING1, STK25, STK38, STK38L, STMN1, STS, STX6, SUFU, SUMF1, SWAP70, SYBU, SYCP3, SYDE1, SYNGR1, SYNGR2, SYNM, SYNPO, SYT17, SYTL2, SYTL5, TACC1, TAF2, TAPBP, TARBP2, TBC1D10B, TBC1D13, TBC1D19, TBC1D4, TBC1D8B, TBC1D9, TBCK, TCAF1, TCEA3, TCEAL8, TCEAL9, TCF19, TCIRG1, TCTA, TCTN2, TEAD2, TECPR2, TECR, TET1, TEX2, TEX264, TFDP2, TFF2, TFF3, TFRC, TGFBR1, TGFBR2, TGFBR3, THBS3, THEM6, THNSL1, THRA, THYN1, TIMMDC1, TJP3, TLCD5, TLE2, TM2D1, TM2D2, TM4SF1, TM4SF18, TM7SF2, TM7SF3, TM9SF4, TMED3, TMED9, TMEM106A, TMEM106C, TMEM109, TMEM117, TMEM123, TMEM131L, TMEM132A, TMEM14A, TMEM150A, TMEM151A, TMEM185A, TMEM205, TMEM243, TMEM245, TMEM37, TMEM38A, TMEM41A, TMEM44, TMEM50B, TMEM60, TMEM67, TMEM8B, TMEM98, TMPRSS2, TMPRSS3, TMSB4X, TMTC2, TMTC3, TMX4, TNFRSF11A, TNFRSF21, TNFSF10, TNRC18, TNS2, TNS3, TOB1, TOGARAM1, TOP6BL, TOR1AIP1, TOR1B, TOR3A, TP53BP1, TP53I11, TP53I3, TP53INP1, TP63, TPCN1, TPGS2, TPST1, TRAFD1, TRIB2, TRIM32, TRIM35, TRIM47, TRIM59, TRIM68, TRIM69, TRIQK, TRPC1, TRPM6, TRPS1, TSHZ1, TSPAN13, TSPAN15, TSPAN17, TSPAN2, TSPAN3, TSR2, TTBK2, TTC12, TTC13, TTC14, TTC21B, TTC3, TTC6, TTC8, TTI2, TTLL3, TTLL5, TTLL7, TTYH3, TUBA1A, TUBA1B, TUBA4A, TUBB6, TUBD1, TUBG1, TUBG2, TWSG1, TXNDC15, TXNDC16, TYRO3, UBA7, UBAP2L, UBE2L6, UBL5, UBTD2, UBXN8, UCP2, ULK2, UNC119B, UNC93B1, UNG, UQCRQ, UROS, USP11, USP18, USP35, USP48, VAMP1, VAMP5, VAMP8, VANGL1, VDAC3, VEGFB, VKORC1L1, VNN2, VOPP1, VPS13B, VPS18, VPS26B, VPS37D, VSTM2L, VWA3B, WASHC3, WASHC5, WBP1L, WDCP, WDPCP, WDR47, WDR54, WDR7, WFS1, XAF1, XPO7, XRN1, XXYLT1, XYLT2, YEATS2, YPEL2, ZBED1, ZBED8, ZBTB3, ZBTB38, ZBTB7C, ZC2HC1A, ZCCHC24, ZDHHC11B, ZDHHC12, ZDHHC16, ZDHHC20, ZDHHC5, ZDHHC7, ZDHHC8, ZFPM1, ZFTA, ZFYVE21, ZG16B, ZMYM4, ZNF106, ZNF174, ZNF182, ZNF318, ZNF362, ZNF385A, ZNF398, ZNF436, ZNF445, ZNF45, ZNF467, ZNF490, ZNF575, ZNF579, ZNF703, ZNF786, ZNF792, ZNF862, ZNFX1, ZNRF1, ZSCAN31, ZW10, ZYG11B
Column: 42003_2026_10685_MOESM4_ESM.xlsx-Common_BETi_rescued-Rescued_down

Paper: PMC13782586 (part 2 of 3)
